Paper: PMC4141784
Source: Rummagene, which extracts columns of genes from supplementary tables. Genes are given as human symbols even where the study used another organism, and not in the table's order.

Column: pone.0105262.s001.docx-0-Gene_name
Caption: using pre-designed gene expression assays (Applied biosystems, Foster City, CA, USA) as indicated in **Table S1**  Gene expression Assay ID. (DOCX)  Click here for additional data file
Genes (28): MMP2, TNF, FN1, PPARGC1B, FABP4, IL1B, CCL2, PPARGC1A, SFRP1, IL10, ADIPOQ, IL1RN, CCN2, NOS2, DKK1, TLR4, IL6, PPARD, ACTA2, IL13, DKK2, PPARG, HIF1A, TCF7L2, WNT5A, CD68, CCND2, SFRP2
